Source: Rummagene, which extracts columns of genes from supplementary tables. Genes are given as human symbols even where the study used another organism, and not in the table's order.

Genes (360): CALB1, TASP1, PPP4R4, TIMM22, ANAPC7, RIT2, AMN, SLC9A5, GNRH2, CSNK1G1, FOXJ2, DCAF4, CSTF3, BAIAP2, GFOD2, STOML1, GLYR1, NANP, NPIPA2, KCNC2, PTHLH, PGK1, LRRC4C, LDOC1, ULK3, DBH, SYT13, JPH3, HYLS1, TTC9B, SREBF2, VPS13A, VTI1A, PEG3, IQSEC3, DTX1, MNT, ZNF324B, PRPS2, DNMT3B, TMEM132C, CLCN5, BICDL1, USP22, RDH13, PNMA8C, FLRT2, GPR162, ACVR1B, MOB2, CYGB, NPIPA7, RAB6A, SIPA1L1, OSGIN2, CHGA, CSMD1, LHX6, TUBGCP5, MIEF2, RASL10A, ARHGAP44, MFSD12, SNX32, NOPCHAP1, SSTR2, NOVA2, ZFR2, GGNBP2, VSTM5, NRIP1, DAB2IP, OR2C1, DAGLA, PTGES3, SLC1A1, TRIM37, FAM120A, DIPK1B, GAREM1, TSPAN18, NOS1, ZNF707, PCSK1N, PRR19, ZNF682, PRC1, NPTX1, RAP2A, TLK2, PRRG3, CCDC34, GLG1, CD99L2, AP1B1, TM6SF1, DDRGK1, CALY, SCARB1, LILRB5, TMEM184B, PKMYT1, MEX3B, CDKL5, NKX1-2, COL5A1, SLC37A4, TOR1A, EIF2S3B, SPIN1, SART3, EARS2, PLD3, SLC25A16, GPX2, EPB41L4B, RASD2, ELFN2, AP4S1, MEGF8, MRTFB, CNKSR2, ALG8, TLCD3B, TMEM255A, ALKBH8, PEX26, PPM1E, MN1, CLIP3, ABCD2, ASPG, SLC9A7, FAIM2, FRAT1, TAMALIN, TBC1D30, KPNB1, GRIA4, ATP6V0D1, TXNDC11, DUOX2, KCNMB4, BTRC, LASP1, CNMD, CARMIL2, MARK4, PRDM15, ACBD4, STK35, RASGRF1, ZNF180, B9D2, CTR9, WNT5B, SACK1D, CBX8, CAMKK1, STMN4, P2RX6, SYT1, SFXN3, PLA2G15, ARSL, AS3MT, PRSS8, ZSCAN29, OPA3, ZNF132, NEFH, SH3KBP1, PRMT1, STIM1, CDK5R1, KCNQ3, TBCD, YWHAH, NUP88, PPIP5K1, COL13A1, MAPK3, RITA1, BCL7A, SLC7A4, WNK2, DAAM1, IPO7, USP51, PPP3CB, CA7, TP53BP1, DLG3, ZNF91, RPUSD2, XIAP, IRS2, MAN1B1, CNTNAP3, RMI2, ERCC6, KL, UBXN6, COL6A1, TMEM74B, POLR1E, GRP, KATNAL1, PNMA1, MBOAT7, ZNF385C, KLK7, APPBP2, ERICH6B, CACNG5, TEDC1, ARMH4, EXOC3L2, MLST8, ZDHHC22, ADSL, MBTPS2, ASPDH, BTBD1, FDXACB1, CDIN1, KNSTRN, KLF16, EIF5, VMA12, TNFRSF13C, ALG12, TNK1, RBP5, NPAS1, FBXO21, MFSD11, GPRASP2, RHOT1, DCX, ARL17A, ZNF610, CACUL1, ZBTB25, STMN3, RRP1B, NIN, HAPLN4, CYB561, IKBKG, TMEM63C, CKMT1B, GPN3, SMARCA4, PDPK1, LOC122526780, CARS1, C19orf73, CRY2, FBXL15, NRBF2, SOHLH2, FSCN2, PIN1, TIGAR, RBBP7, ZNF774, FAM161B, ABTB3, FBXW2, SLC26A11, ADORA2A, NIPAL2, SLK, MRTFA, IPO4, AZU1, FBXW5, LRRC36, RBM23, UCHL3, MSL1, ARNT2, DACH1, INSM2, SYNDIG1, SULT1A1, CDT1, NUP93, FAM156A, ZNF30, PABPC1L2B, DCAF11, KANSL2, PHLDB3, TMPRSS6, NF1, GID8, ZFP90, CCDC144A, EIF4G2, GCNT1, TSPAN7, TSGA10IP, MPP7, ZNF529, CDH3, ZDHHC5, PYCR3, MC1R, PPP1R3E, YIPF2, PITPNM3, IFT38, DNAAF2, MMP17, DPY19L2, IER2, GPR12, SSTR3, LZTS3, SORCS3, TP53TG3D, CDR2, ESRRB, NPTXR, CAMSAP1, AP2A1, PIP5K1B, CDC25B, SOCS7, MCAT, KIF20B, USP11, MAP3K9, SYNGR1, EEF2, CNIH2, EBP, CCSER2, ARHGAP35, DNAJC28, TRHDE, REXO1, SYT12, ATP1A3, KLHL34, AGTPBP1, ALG11, HUNK, ADISSP, KCNN4, AMIGO2, TMEM65, SEZ6L2, MED31, ZNF215, ESRRA, XK, MAP7D2
Column: elife-70779-fig8-data2.xlsx-Raw_enrichment_results-Unnamed_269
Caption: of the adjusted p-value of each term. See also Figure 8—source data 1 and **Figure 8—source data 2**  Enrichment results of the genes in the consensus module (colored ‘turquoise’)

Genes (355): WAC, SNCG, RPS6KA4, ARHGEF7, PLD6, BAIAP2, NIPSNAP1, ZNF304, DET1, MAP1A, OGDHL, ZNRF1, CES4A, UBE2L3, ZNF41, LIN7A, BORCS5, ABHD12B, EFL1, COG1, TENM4, NSF, ZNF235, KLF16, NRSN2, KCNS2, TSPAN7, GCAT, SSTR3, LRRC36, DACT3, EIF1AX, TP53I11, FAM216A, C12orf75, GALC, FXYD7, ELFN2, RALGAPA1, PIF1, PIP5K1C, GMPR2, KLF5, UBFD1, NPIPA9, LENG9, C17orf100, ATP6AP2, PGP, HPS4, RAB15, TUB, TLE4, USP25, NGB, TAMALIN, TRAPPC2, TM6SF2, CCNA1, KCTD13, TMEM250, FRAT2, DCAF4, COQ6, RPAIN, POLR2C, SHFL, CTCF, TANGO6, DDX54, PLCXD1, ACOT9, ZNF623, KLHL13, TMEM106C, PRSS36, PGS1, VPS33B, SLC68A1, CCDC47, XIAP, CAMKK1, EIF3C, ATF5, NDFIP2, CNNM2, RABL6, TRAP1, NUDT15, FBXL14, PNMA8A, UBE2L5, REPS2, TM6SF1, B4GAT1, OLFM1, GPRASP3, CST6, ZBTB7A, RRAD, C11orf68, HS3ST2, YPEL2, CCNP, CBX7, MCPH1, HEXIM2, DDX21, NECAB3, UBE2G1, ZNF48, NIPA2, ACE, RABGGTA, TRMT61A, TYW2, RRM1, CNFN, TVP23B, TG, SIRPA, FAM161B, HS3ST3B1, ASXL3, NECAB1, FTCD, LRRC4B, DNAJC5, LHX6, CBX4, DPCD, GLT1D1, PPME1, API5, ANKRD34C, FEN1, PLPP6, PPTC7, KAZALD1, RAPGEFL1, UBE3B, AP5S1, FLYWCH1, LRRK2, ZNF575, MSANTD4, SYN3, CDKL1, RND1, DAPK1, IPO5, CKAP2, CBFA2T3, SLC25A17, KCNH4, DCLRE1A, PDXK, SLC35A2, CLSTN3, UBOX5, MOAP1, SPTBN4, MIS18A, RHBDL3, FBXL20, ZNF169, EIF2S3, BRI3BP, DDRGK1, FOSB, PABPC1L2A, MAGEL2, RGS6, PIP4K2B, CYB561, FAM120A, NLGN2, DCAF12L2, RHOT1, PABIR1, ZNF528, SPRED1, OLFM4, SORCS1, ZCCHC3, MZT1, ZMYM3, WDR5, ZNF574, SEPTIN3, MAPK8IP1, BTRC, GALNT18, TUBA8, ELMOD1, TNFRSF11A, TMEM191C, ZFP91, GRK5, RAB14, ATP1A3, PRDM4, PRMT7, STS, FBXO10, ZNF567, KLHL34, XPOT, PARD6A, PRUNE2, TTLL12, CACNG4, WIF1, NOP56, APOOL, PTPRT, DHRS11, JMJD6, NPIPA5, ENTPD6, METTL22, SPRING1, CCDC91, B3GNT4, SLC7A8, TMEM179, SARM1, HTR7, DLG4, GRIN1, JKAMP, NOS1, ZFYVE1, SRP54, ZNF382, PANX1, MCTS2, TRIM35, CHRNA4, GABRQ, NOMO1, TRIM69, TUNAR, C19orf12, USP35, CSNK1G2, CAMK2G, SPTB, PTCHD1, TUBB3, FAM219B, MGAT3, ULK1, ERC1, HYOU1, IPO4, KLK10, ERCC2, SPRN, ZC3H7A, DUSP8, TTC12, TMEM145, CDH3, PRC1, USP12, PTPN3, USP20, BCAS3, METTL15, ARHGDIA, TFF3, RBBP9, GALNT8, CACNA1A, DDX25, RBFOX2, TBKBP1, CKMT1A, NR4A1, SLC22A17, USP11, ZNF174, ZNF213, STIM1, AIFM2, EPS8L1, TLNRD1, GP6, ZSWIM4, GRK2, HSD11B2, RAD51, NEFH, P3H3, MAN1B1, KLHDC4, PVR, ABRAXAS2, SHF, CPT1C, KIAA1549L, RABGAP1, RAB35, SLC35C1, TUBGCP4, BAHD1, MRTFA, SLC17A7, GART, SETBP1, TRIM37, IDS, CRK, QPCTL, WDR13, RAB3D, GPR173, UBQLN2, DNAAF9, ZNF430, BRD3OS, OSBPL8, DCLK1, RACGAP1, TIPE1, MBTPS2, GSTO2, SACK1H, SHC3, ISLR2, KIAA0753, MPP1, PVALEF, FAM90A1, QTGAL, TIMM29, EIF4G2, RPTOR, HDIP1, PRIM1, KREMEN1, KCNJ12, TRHDE, KSR2, CIPC, CTR9, SNN, EDC4, BBC3, TNFRSF13C, EIF5, MED16, LRRTM3, ASIC2
Column: elife-70779-fig8-data2.xlsx-Raw_enrichment_results-Unnamed_270
Caption: of the adjusted p-value of each term. See also Figure 8—source data 1 and **Figure 8—source data 2**  Enrichment results of the genes in the consensus module (colored ‘turquoise’)

Genes (358): XRCC1, KPNA2, RNF139, TSPYL2, GRINA, SYT1, BAIAP2, POLR1G, ZNG1F, SLC30A4, MGAT3, ZNF473, CNTN1, WSB2, ZNF711, ARF3, SMPD3, THOC5, CD99L2, KLF5, ADISSP, CABP7, LASP1NB, ZNF512B, ZNF707, WNT5B, C2CD2L, NPHS1, PANK2, GH1, RPRML, KCNH6, BOLA2, PUS1, LIG3, COL5A1, DAB2IP, C17orf75, CRY2, CYP2E1, MAPK1, KCNA4, GALNT18, FLCN, DOK4, GRIN1, SLC25A15, KRT8, RRP7A, ZNF534, SLC9A7, MAPRE2, DUOX2, AACS, SLC9A5, KSR2, ADGRL1, CTU2, STK24, KPTN, ZNF689, M6PR, YPEL2, DDX10, MED31, SORD, CANT1, NARS2, WSCD2, MAP1LC3A, DPCD, DEF8, SIPA1L3, ST13, B9D1, DCAF4, TMEM121B, BRMS1L, ACTR1A, SEPTIN3, RNF208, IGLON5, STRN4, CDYL2, LRRC20, SLC25A17, RASL11A, WIPF2, SORCS3, WDR44, COQ6, ZSWIM4, LMO7, FRMD3, YPEL1, CCDC32, ESRP2, SLC37A1, OSBPL8, ATRN, SPIN2B, SOHLH1, RRN3, CEP170B, TGM1, TSLIG3B, RIC3, KCNA1, VPS13A, GPR107, RDH13, PRAG1, HSD11B2, CCDC7, DHX40, GPR83, WDR5, NUAK1, ASIC1, AP3D1, COL2A1, NR4A1, SEC16A, XKR7, ZNF829, HCCS, NRXN2, MAFG, TINCR, ARK2N, MEX3B, MRPL10, ST3GAL1, WDR76, ZNF169, PTCHD1, CDK20, FHIP1B, NSDHL, ANKRD42, SPC24, PPTC7, ADSL, SLC29A2, MMP21, TXNDC16, SULT4A1, TMED8, ZNF134, DENR, INSM2, C14orf132, ANKRD24, RIOX1, TEX29, PYGB, NOP9, SYNGR1, JPH4, TJP3, URB1, PNMA8B, SMARCA4, ATP6V0D1, PDXP, ICAM5, KLLN, ELFN2, BAG5, ASB2, ZW10, SLC16A8, FMNL1, CHTF8, TDRD12, RASL10A, METTL2A, ATP2A3, DOK6, CCNA1, ALKBH1, SPATA7, TMEM132D, ZNF574, YWHAZ, SCML2, CREB3L3, CHODL, SLC2A14, NIN, KBTBD3, ZNF91, ARMC7, PARD6A, XPNPEP1, TMEM145, ECPAS, ERCC6L2, DGKZ, GFOD2, SV2B, OCRL, RRP12, MRM1, SLC35A2, SENP3, SYT3, YEATS4, CKS2, NLK, FBXL19, ZNF681, CDON, TRMT61A, ZNF48, RABGGTA, ZNF778, BMERB1, NDN, PCDH20, TUBGCP5, CYP1A1, KREMEN2, GIT2, OPA3, FGF8, CNKSR2, ATF5, INA, ASMTL, SEC23B, TBC1D16, RASD2, CASK, FASTKD5, ITFG1, SYN1, ZDHHC22, MTFMT, ATOH7, TSPAN18, SIX4, PHLDB3, EIF4G2, TP53BP1, SLN, PDK3, FOXRED2, TMTC1, WNK3, TBC1D30, PTPRA, RPP25, SDR9C7, EEF1A2, GPHN, ZNF263, PLPPR2, HSPH1, ADCY9, LURAP1L, KIFBP, PARG, FBXO3, SCAF1, YBX2, KRTAP5-1, PIP4P2, CDADC1, TOMM40, USP47, ZSCAN2, PPFIA2, NRSN2, TRIB3, PYDC1, FSCN2, GNB3, CREBL2, SPNS2, SLITRK5, HAS3, MINAR1, EARS2, SLC5A3, CLTCL1, P4HA3, PTK2B, AP3M1, GATC, NONO, STRBP, MEIS3, ZNF41, BRCC3, MYPOP, RSL1D1, TMEM186, MAGEE1, RBM18, CNFN, AJM1, EIF1AD, CLTRN, CSNK2A3, DLG2, GNAZ, ATP6AP2, SLC38A6, LRTM2, PPP1R3E, INTS5, MFSD11, ZNF285, INPP5F, SYT5, ATP6V0A1, RILP, CPEB1, ANKRD13D, PPP1R12C, PIM2, GCHFR, NUMBL, PLD3, EIF2S3, TXNDC11, BEX1, TMC2, ATRNL1, PRPF19, LOC122526780, TOMM5, PRKCB, BRAP, EPB41L3, R3HDM4, PGAP3, PRDM11, CPEB3, ZNF597, SUGT1, RNFT2, PVALEF, UNC45A, GATD3, SRSF6, APBA1, SF3B2, RNPS1, KRABD4, LIN52, STK26, EIF2S1, RITA1, ACE, ZNF286A, PNMA6F
Column: elife-70779-fig8-data2.xlsx-Raw_enrichment_results-Unnamed_271
Caption: of the adjusted p-value of each term. See also Figure 8—source data 1 and **Figure 8—source data 2**  Enrichment results of the genes in the consensus module (colored ‘turquoise’)

Genes (354): ZFP90, GALC, PIM2, KITLG, ZNF843, MROH1, SAFB, PPM1F, ZKSCAN2, BCR, ME3, MSL1, OTUD5, ZNF575, TLE4, SLC39A6, PGRMC1, ARSL, RAB12, SOX1, NOVA1, TSPAN7, ARHGDIA, FBXW5, TTC19, SYTL2, CLIP3, LRRC36, CFAP119, LIN7A, STAC2, SESN3, PDE4A, BAG5, SMNDC1, CDC25B, MAPK8IP1, CUX2, SNURF, FXR2, DDN, LMO1, CCDC47, KIF3B, SYNDIG1L, TM9SF2, C17orf100, EIF2S1, PPP1R13B, MYPOP, CHM, FGF8, G6PD, ARL14EP, ZC3H7A, KPNB1, CHAF1B, ALPK3, UTP4, ZFAT, SLC35F2, SYNJ1, NEURL4, CACNG2, EGLN2, RHOV, KRABD4, PRICKLE1, RC3H2, MAP1A, PGS1, ZNF28, SYN1, CBARP, GSKIP, GINS1, ZNF367, OTUB2, SLC25A15, TACC2, ERCC6L2, USP5, KCNMB4, SULT1A4, RPUSD2, TXNDC16, PPP1R12C, SYT5, UCHL3, RNF112, TMEM63C, TMEM132B, DPF1, POLE, UBE2S, PKMYT1, C11orf87, CCKBR, GCAT, TAOK3, VSIG10L, SYT13, CARMIL2, SLC2A3, FAM174B, SMARCD1, TMED6, GFOD2, CBLN2, FBXL14, HRK, NYNRIN, PLPPR2, PGM2L1, THAP11, MAMDC2, COL5A1, ATP2A2, GNG7, CALHM1, CPNE7, LIN52, PNMA1, ZNF154, CTXN2, NIPSNAP1, RFC5, MSL3, CA4, NEFH, VMA12, APP, RIC8B, NOP56, RASGRP1, VSTM2B, KRT18, PACS1, SLC22A17, USB1, RPA1, HS6ST3, NAPA, WDR4, GPR137C, PSMD11, MYCBP2, BRMS1L, ZXDB, BMERB1, TAC3, KLHL1, AHNAK2, ULK1, RPUSD4, PHLDB3, EXOSC1, BBC3, RABGGTA, BLOC1S3, GDE1, DLEU7, JPT1, HINFP, ABCB9, TP53I11, TENM4, ZNF675, LTBP4, IQSEC2, ST8SIA2, WIF1, AP1B1, NPM3, MRTFA, STX1B, USP11, MAPK1, ELAVL3, NOTUM, CORO1C, COG1, SAMM50, DIPK1B, CFAP410, RAB9B, SLC9A7, NCS1, GDAP1L1, DEDD2, SENP3, GGT7, KCNA5, MAP3K14, ST8SIA5, ZWILCH, SPTLC1, TMEM132A, CNMD, DUOX2, CABP1, CBX8, CST6, SFXN2, GABARAPL1, KRT8, CARMIL3, ARNT2, LRRN4CL, USP47, PANK1, DENND1A, SEC23A, AASDHPPT, CDT1, ADAM12, WASHC2A, GFRA1, HK1, EXOSC3, CDC50B, RAD51D, SRXN1, SYT1, EXOC6, DDRGK1, ZDHHC21, KBTBD6, SAMD15, ZNF222, CIBAR1, TIGD7, FOSB, C11orf71, CMIP, SLC8A2, GPR19, PDK3, PLBD2, WDR88, SCN4A, MFHAS1, ANKRD54, AKAP8, SACK1H, STMN3, COASY, TK1, ADISSP, CITED1, PPFIA2, KLK7, CHRM4, OLFM1, SQLE, CPEB1, FLT3, GNG10, UNC119, ACACA, PNMA3, ADSL, SCRT2, PVR, ZNF248, AFG2B, TCF20, SHD, KCNC3, AP1S2, NSDHL, ZFR2, DACT3, GSPT1, NOVA2, SPIN1, RASGRP2, SPNS2, PFKM, CACNA1C, XPNPEP2, TRO, PALM3, CYSRT1, RANGAP1, SEPTIN5, PHKB, MEGF8, IFT38, TMPRSS9, PRMT1, AP3B2, UBQLN1, MBTPS2, FSCN2, PMM2, B3GLCT, CORO7, PORCN, SAMD10, ST13, IFITM10, MED9, PPP1CA, HS6ST2, ABCA3, UBFD1, CAPRIN1, ULK3, SPOCK2, PRC1, LHX6, SYCE1, ZNF706, RNF208, ZNF503, MGAT3, SORCS1, SCAMP5, SSTR1, RPH3A, NAA20, ASPDH, ATP6V0D1, ZNF569, RAB3D, DGCR6, REXO5, RUNX1T1, ZNF689, MAGEL2, CCDC157, SP6, ATRX, CALM1, MYBBP1A, MED31, KCNJ4, TIMP2, CAPRIN2, KCNT1, NPAS4, SLC25A16, ARG2, ADRA1D, TLK2, CHRNA2, ACOT4, PLA2G15, DKK3, CDC6, PACSIN2, UBOX5, SGSH
Column: elife-70779-fig8-data2.xlsx-Raw_enrichment_results-Unnamed_272
Caption: of the adjusted p-value of each term. See also Figure 8—source data 1 and **Figure 8—source data 2**  Enrichment results of the genes in the consensus module (colored ‘turquoise’)

Genes (360): GGNBP2, SEPTIN6, ANAPC7, ZNF570, INA, ZNF526, PRSS8, MAN1B1, KHDRBS3, KLC2, RIC8A, COCH, PNMA1, CHAC1, NETO1, ARG2, EDC4, SLC26A11, ARHGEF9, ZNF575, FAM222B, DIAPH2, LCN15, NGB, DTX1, FGD1, PITPNM1, RC3H2, FKRP, TMEM117, TRPM2, GFOD2, VAPA, BCR, AMN1, MOCOS, POLD3, RCN1, AP1G2, DRICH1, ZNF468, MEIS3, FITM2, SLC7A6, DUT, GPR137C, FRMD3, SLC23A2, GPR176, VWA8, NEFH, MRPL10, GRINA, PARD6A, NCALD, DGKZ, VWCE, FSD1, LTBP2, PELI3, PDHX, CENPP, PRPH, HABP4, ASB8, CPT1C, TLK2, SHISA9, PRR4, CTIF, IL11, LETMD1, KRT23, IFNAR1, MAP4K2, XRCC1, PCDH8, RAC3, ABCG4, LANCL3, ZCCHC18, FBXL19, SLC47A1, HLCS, PRDM11, AREL1, BRAP, LIN52, RMI1, AP3B2, OTUD5, CYP26A1, DNAJA3, ATP1A3, DOC2B, RAI1, BCL11B, EBP, TDRD9, NAB2, PANK2, CRHR1, RTN4RL1, HSD11B1L, ZNF628, MTHFD1, FXYD2, MRTFA, WIZ, ELK1, LMO7, KCNT1, TIMP2, NANP, CIBAR1, DKK3, CPNE7, RTL6, PUS1, HTR7, AP5S1, TNPO2, ASGR1, HPRT1, SLC9A7, YEATS4, SRRM4, CFAP61, SHC3, NEURL1, ANKRD54, EIF3L, CDK16, ZNF174, NOVA1, IGFL4, C19orf12, TOMM40, CAMSAP1, NTRK3, SLC25A17, LDAF1, UGCG, MICU1, CALM1, SLC6A15, CYB561, TRAPPC6B, USP11, FAM219B, NOP9, PDCD2L, RANGAP1, ACTN1, SLX4, KLK10, ENO2, ZNF512B, INSYN2A, ALOX15, N4BP1, PLEKHA1, FASTKD5, PNCK, TESC, LRRC28, B9D2, CCDC25, PGAM5, TRIM3, PPP6R1, FBXO33, LHX2, NDN, NAALAD2, ZNG1E, CACNG5, GARIN5A, PRPS2, CENPV, FBXO22, THAP11, OLFM1, ULK1, PRKACA, NF2, PACSIN2, ZNF814, NPIPB12, CDKN1B, ZNF367, RTN2, CDH3, HEMK2, PTPRR, JAG2, CBFA2T3, TACR2, DUSP5, DACH1, PGS1, CTSD, RUSF1, TLNRD1, HDX, DNMT3B, NPM3, CABP7, ZNF285, ARHGDIA, PPP2R1A, SHF, SYN1, KCNMA1, TTC7B, REXO5, ANKRD42, PPP1R3F, SSTR1, PHLDB3, PPFIA2, JOSD1, STS, TUBB4B, ADSL, DDX10, CYSRT1, PPIP5K1, WASHC5, RAP2A, ZNF33A, GALR3, SARM1, NRIP3, ARFIP2, CCNF, SF3B2, KLF9, BSCL2, ARHGAP36, CLDN6, RNF215, FKBP4, AMER1, C17orf100, LRTM2, LCTL, SEL1L, DDX24, KPTN, MAFG, ELAVL3, CCR10, PKNOX1, SYAP1, FXR2, SLC7A1, GIT2, LRRC4B, BIRC2, MPPED1, MAB21L1, TBC1D25, BMAL1, VPS33B, HOMER2, CPNE6, PTPRA, HAPSTR1, EXOC3L2, ABTB3, PPM1F, ASAH2B, NLE1, PNMA6A, SHBG, HS3ST4, ADPRHL1, APPBP2, GABRB3, GCHFR, STRBP, SPRYD3, ZNF410, RAB37, HMCN2, NOVA2, SPINT2, ABCC1, SLC30A4, ASIC2, PLPPR2, PCCA, KCNIP2, SRPRA, IKBKG, SCX, ZBTB25, SLC35C1, ATG13, DESI1, PVALB, CFAP119, PRSS55, TADA2A, HSD11B2, TERF2, SUMO3, PRNP, NUDT4, RLIM, DNAAF9, MMP24, RAPGEFL1, SPPL3, KRABD4, HRK, ARVCF, CD27, EFNA2, FBXL20, EIF2S3, TNK1, CANT1, MMP15, SLITRK1, DCAF10, OPRL1, FAM174B, PDP1, TMEM143, TTC39B, BMP4, ATCAY, KBTBD6, ZNF554, PITPNM2, TCF25, GGA3, PRR15L, THOC5, CARM1, DCTN5, TAOK3, SCN4A, GUCY1A2, SIRPA, INTS6, CBX4, ME3, ZNF529, DIRAS1, DGCR2, FAM110A, NECAB2, M6PR, DDX21, SPMIP5, ARHGAP20, MMS19
Column: elife-70779-fig8-data2.xlsx-Raw_enrichment_results-Unnamed_273
Caption: of the adjusted p-value of each term. See also Figure 8—source data 1 and **Figure 8—source data 2**  Enrichment results of the genes in the consensus module (colored ‘turquoise’)

Genes (357): CIC, TUBB4B, NSMF, CARMIL2, PIANP, GFOD2, ASPDH, TMEM132E, SUMO3, INPP5J, ACYP1, SNAPC3, ESRP2, RNF128, DKC1, CBX8, LDAF1, KCND1, CKAP5, EDC4, ZNF280B, TRIB1, DNAAF2, ZDHHC24, PACS1, SCRT1, FJX1, IGFBP6, PLK5, NYNRIN, BLCAP, ATRN, ELAVL3, AMER1, HOMER2, SCAI, RASL10B, DUT, PPP4R4, GALNT9, ADGRL1, AP2A1, MZT1, TRIM69, DESI1, KBTBD7, RNF215, LTBP2, LRRC28, PRKCB, SHROOM2, SLC8A2, NEUROD2, SLC16A8, NPTX1, ZNF574, BICD1, CAMSAP1, USP11, MRM1, HAP1, CLCN5, PHLDA2, CABIN1, CCT8, HAS3, ZNF33B, GALNT16, VPS18, GCH1, ITFG2, ALDH1B1, GSG1L, GLTPD2, MCU, COL13A1, ZNF285, GAL, TLE5, HPS6, RABGAP1, CSRNP2, PNMA6F, KIFBP, RDH11, CCNE1, CCDC183, SBNO1, FASN, PORCN, CKS2, ZNF597, CBX4, DHRS13, DCLK1, CCDC184, TMEM272, SUDS3, IGLON5, CLPTM1, NRG4, NUP50, THAP11, NPAS1, FOXRED1, STRN3, SYT13, DCAF11, SLC6A15, ZNF845, TMOD1, ZNF74, SORCS3, PRDM4, FBXW8, STX1B, GRB2, CCDC106, KCNIP2, CERS3, CSNK1D, PLD6, CDKN3, MC1R, SIRT3, SLC25A17, CORO7, ATP1A3, ZNF575, FBXO33, TNPO2, MAGED2, CDS2, DKK1, DET1, ZNF213, ZNF778, NOMO3, WNK2, ELK1, CFAP20, NXPH4, UPF3B, LYPD5, FAM161B, NOB1, RBP5, TNK1, QPCTL, MYG1, POLR3A, KRT17, ZNF668, NPTXR, ANAPC7, CNTNAP1, MTMR9, CRY2, BICDL1, SOHLH1, LRRC37A3, SLC23A2, MEI1, MRTFB, FADS6, LANCL3, RPRML, RPH3AL, RBP4, GPN3, GABARAPL1, RTL8B, MYADML2, FHOD3, UBE2S, DPP3, MEX3B, ZNF610, CDIP1, FAM24B, SLC38A1, AKAP5, SLC38A8, TMEM250, BMAL1, LONP1, TIMP2, CTXN2, ZBTB7A, DDX54, BTBD10, DUSP14, PRSS36, CHORDC1, EIF3L, ST13, CNIH2, OLFM4, GLA, ARFIP2, IPO7, RPP25, CAMKK2, GABRA5, MAST1, ANKLE2, ELP3, DGKH, INSM1, SYNGR4, PDP1, C15orf61, PRRT2, SLX9, NLGN2, MAGEE1, HSPA12A, MRPL42, FGF14, BBIP1, TTC7B, KIF11, PCDH19, BAHD1, MORN4, PTGR3, LRRC10B, CALM3, FBXO21, RNF26, PARN, TRAPPC2, SLITRK5, AZIN1, DLG2, GRIN2A, STK26, KCTD17, PIM2, NECAB3, TCP11L1, ACE, CACNG1, SGSH, UBQLN1, RNF24, PDCD11, ZBTB25, GID4, NUDT14, PDYN, UBL3, GRIN1, TRAPPC6B, AGTPBP1, CHRM4, DUS1L, DENND1A, GAS6, LOC102724200, PDGFD, SV2B, NUDT4, PNMA8A, AKAP10, METTL2A, JOSD1, U2AF1, SYT3, NDUFAF6, EFNB3, CCDC157, SAMD10, EPS15L1, CASK, SIK2, DLG4, TEDC2, ASPG, SNRPN, SPATA2L, CBLN1, UBE2Z, DNAJC28, PPP2R5B, CACNG5, MYO5B, RPH3A, PRPF40B, TIMM10B, MANSC1, KRABD5, MPND, MINK1, MAFG, PKIG, ZNF585A, EEF2K, ZFAND5, TMED8, WDR13, BTBD1, KCNMB4, SLC2A11, EBF3, TRHDE, FAM135B, NF2, DNASE1L1, ZSCAN18, PNPLA5, SEPTIN5, SP6, MICAL2, CARMIL3, MRTFA, CATSPERG, TANC2, RBM20, RTF1, HABP4, ZNF181, LIN52, SYN1, PRMT7, FLRT2, ASB12, SUSD1, LZTS3, MYCBP2, MPPE1, ZNF556, ZNF658, IPO5, PUS1, MARK4, MCAT, YIPF2, RBBP7, PAFAH1B1, DYRK1A, ANXA11, DMXL2, SCN4B, ZSWIM9, FAM234B, OSBP2, GNG3, CYP46A1, RPS6KA5, CHRDL2, GEMIN7, ALKBH8, TPX2, MROH1, ASS1, SIRPB1
Column: elife-70779-fig8-data2.xlsx-Raw_enrichment_results-Unnamed_274
Caption: of the adjusted p-value of each term. See also Figure 8—source data 1 and **Figure 8—source data 2**  Enrichment results of the genes in the consensus module (colored ‘turquoise’)

Genes (355): AFG3L2, CSTF2, CHAMP1, NOTUM, SCN2B, IGFBPL1, PNMA8B, LRRC4B, SEC16A, ACLY, PSMD12, LOC102724594, RNF113A, NOS1, NLGN2, CYRIB, GALNT9, UBXN6, ZNF41, SAMD15, CHD3, BTBD10, CARS1, KCTD2, PARN, BTBD6, PI4K2A, GGN, BBIP1, GGT7, CDR2, KLHL22, MLLT1, TMOD1, MYADM, EFL1, PLA2G15, CKAP5, AKAP11, SYNDIG1, SPTB, TMEM143, CYB561, PCSK1N, COQ6, TESC, DCAF11, HK1, STK24, MANSC1, MAST1, PDZD8, DGKH, ZNF235, EML1, CHTF8, SLC39A4, ZNF215, CDC25B, ARMH3, ZNF544, ASB12, BECN1, LYSMD4, SYP, ACSL4, NACC1, LHX2, ZNF574, EIF5AL1, DEPDC5, SLC25A15, CDS2, GLCE, ECSIT, B4GAT1, TTLL12, NUDT10, PRDM12, SLC26A11, TRIM72, DAPK1, OBI1, ADISSP, FASN, CACNG5, GNAO1, ZNF793, RIMS4, RAP1GAP2, GRIN2B, EPN1, FAABTP, SGSH, HS6ST3, CACNG4, RAI2, PTMS, TMEM179, CACNG3, CDCA5, CDIPT, PCBP3, COPS2, CALCA, NALF2, INIP, SLC35C1, GABRG3, PPRC1, IRF2BPL, CTSF, OPRL1, NSMF, SPATA7, NPTXR, PPP1R37, C9orf40, ARMCX3, POU6F1, RITA1, DACT3, CSNK1D, MINK1, AIFM2, KCNJ12, TBC1D24, NEIL2, TFE3, DNAJA3, ZSCAN2, VSIG10L, ACYP1, TBC1D3L, AKAP8, ADORA2A, MYPOP, ZNF77, KLC2, SULT1A1, GATC, POLE, CLSTN3, PYDC1, FAIM2, CDKL5, PANX1, GRIN2D, IL34, NTN4, VPS53, FTSJ1, FXYD7, HCCS, GNA11, CTR9, ZNG1C, API5, PRNP, ESRRB, GATD3, SYNDIG1L, ECD, PCDH20, SEZ6, AP4S1, PNPLA7, CPNE7, TMEM250, CBX4, YBX2, NDUFAF6, EXOC6, RPTOR, RMI1, VSTM5, SYTL2, MPHOSPH8, GPR68, HAP1, DTX1, SCX, WSCD2, NCBP1, RNF34, CELF4, CBX6, BBC3, FAM120A, CANT1, TIMM29, ATF7IP2, HSPA5, ACACA, SHANK1, KCNJ4, ST8SIA2, ATP2B3, SPOP, GSK3A, GDPGP1, GDI1, ADRA1D, MYG1, TIRAP, ATP7B, ATXN7L3B, DRG2, FANCA, STK35, DIRAS2, MEI1, RDH12, R3HDM2, FDXACB1, TCERG1L, FBXO34, CORO7, ITPKA, EEF2K, THAP11, ZNF830, CSTPP1, GNRH2, TSHZ3, ESRP2, AMIGO2, PLEKHD1, PTDSS1, MGRN1, C17orf107, TMEM38A, RPUSD2, EVPL, ARVCF, C10orf88, LRRN4, RNF208, USP51, RHNO1, TUNAR, SLC30A4, SGSM1, RNF215, PNPLA3, BAIAP2L2, EBP, ATP6V1C1, SH3GL2, ATP6AP2, SYT7, EDC4, HSDL1, SLX9, CDHR1, ALG12, ZWINT, IGSF5, RPS6KA5, USP2, KLHDC2, KANSL2, NRIP2, ST13, MSANTD4, GART, ERCC2, MSL1, SLC35G1, DNM1L, XRRA1, ZNF528, MAPK8IP1, LIG4, BMS1, LYSMD2, AKAP5, GABRB3, GCH1, STRBP, KCNT1, CSNK2A2, XKR7, HS6ST2, SORCS1, SLC25A17, HSPH1, PNOC, PAFAH1B3, RTL8C, DDX55, ZNF267, ZNF597, TIMM10B, FAM216A, ATRX, FLCN, KLF16, ELFN2, XRCC1, KCNK9, CSTF3, SCAMP5, FBXO33, NOMO1, ELMOD1, CCL3, CALCOCO1, CHAC1, KCNH6, KLF5, EXOSC6, TESMIN, SREBF2, PEAK1, GALR1, BORCS5, DRG1, MPP1, VSTM2L, SMPD3, PARD6A, UNC119, TMEM223, KITLG, SENP3, RAC3, SRRM4, PSMD13, BTBD1, NAPA, RANGAP1, STXBP6, SP6, ZNF180, HUNK, RABL6, PHOSPHO1, FSD1, SEC14L4, ZNF628, SYN1, ASB7, AMBRA1, CALHM1, GPN3, FOXK2, LRFN5, IPO4, MBD1, SLC12A1, DDRGK1, COPB1, NUDT4, SHOC2
Column: elife-70779-fig8-data2.xlsx-Raw_enrichment_results-Unnamed_275
Caption: of the adjusted p-value of each term. See also Figure 8—source data 1 and **Figure 8—source data 2**  Enrichment results of the genes in the consensus module (colored ‘turquoise’)

Genes (360): LONP1, CARNMT1, C1GALT1C1, CBX5, FASN, HPS6, FBXO21, SHANK1, PLA2G15, KRABD4, ME3, CPEB1, SLX4, CRY2, FBXO3, CDS2, SPATA2L, SPOP, CALCA, CCDC106, C11orf87, SYNGR4, SGSH, TRHDE, BAIAP2, STRN4, PSTK, OPA3, DUT, ELK1, DBNDD1, CACNG4, TPBGL, PSPC1, GALK2, PDHA1, KPNA2, TOMM40, SART3, RAC3, DNAJA3, SPIN2B, SPTLC1, SNN, CYP26A1, GPC3, BMP2, ASPHD2, ZSWIM9, NOP56, MAPKAP1, PGK1, PDXDC1, PRDM15, SLC35E4, CCDC87, TGM1, ZNF878, ADAD2, ANKLE2, SREBF2, C14orf132, ATP2B1, EBP, NOS2, ATP6V0C, NUTM2B, MDGA2, AGTPBP1, RIC3, CCSER2, UTP4, TIPE1, CDH8, AMFR, LYPD5, NANS, LRRC20, ACE, GPR68, NKPD1, UBL4A, TMX4, ARMCX2, ZFP90, PI4KA, CIPC, FAM86B1, KLHL13, CELF5, DDX54, CRIP2, MYO16, EIF4ENIF1, EIF3C, AIRE, RET, TM9SF3, ZNF843, ACLY, HPS4, TIMM8A, GEMIN4, GSS, NCBP1, PRKCG, ENOX1, KCNG2, UBXN6, SRP54, TADA2A, TM9SF2, IDH3A, NOVA2, RANGAP1, PNCK, SLC25A41, CDIP1, MEIS3, SEPTIN3, AJM1, AMDHD1, MPZL3, GRK3, COCH, XPNPEP1, PRNP, KLHL1, DOP1B, PPP2R2D, TLE6, CHP1, RHOV, POLR3E, GALR3, CACNB3, SH3KBP1, MADD, CCDC47, HSD17B12, DRD2, ARMC7, RRAGA, KCNJ11, LOC102724594, PYDC1, MAGIX, PNPLA7, SMARCA4, TSPYL5, ZNF169, HNRNPL, GPR162, KIRREL3, TBC1D25, FAM222B, DGKZ, ZNF630, CALCOCO1, AP5S1, NPIPA9, ADAMTS5, CALR, SKA1, RNF157, DNAAF9, RHNO1, THAP11, CDC25B, CACNA1F, CBX7, FAM241B, POLE, KL, CSTPP1, SEH1L, SLC7A6, SLC8A3, WSB2, FAM216A, TANGO2, INSC, DENND1A, CAMSAP1, WDR74, CAMTA2, NFE2L1, PLBD2, CKAP2, CYSRT1, FEN1, RAI1, TRAPPC9, NTN4, PISD, C17orf107, SHOC2, YWHAH, UCHL3, PARP2, ZSCAN5B, PIP5K1B, FBXO22, SEC16A, LRRC28, OXGR1, CERK, ST13, DDA1, ENDOV, UNC119B, APMAP, TTC8, FAM117A, RAB40B, MRPS16, DESI1, DLG3, DIPK1B, ZNF468, ZC4H2, GALNT18, GUCY1A2, RERG, KLK5, LTBP2, WDHD1, SEC14L4, SPATC1L, VPS51, LRRC49, IPO4, ALOXE3, ZNF774, AHSA1, SLC4A8, MAP1LC3A, PANX1, TBCD, RIMS2, KBTBD6, PPTC7, RACGAP1, BORCS5, PTDSS1, KCNAB3, VCPKMT, RAD51D, STIM1, SLC26A11, VPS39, TTI1, CTXN2, ASAP1, PRR19, TM6SF1, ZNF667, OSBPL8, NRSN2, CREBL2, LIN52, FKRP, FOXK2, INHBE, DEGS2, YWHAB, ZNF215, EXOSC2, ZFP37, ATG13, JAG2, PKP3, PROSER3, EIF3A, CAMKK1, SCAI, PPFIA3, HS3ST2, FBXO16, GIT1, PTGES3L, NUDT11, NOMO1, CSNK1G2, CCDC88C, THY1, SLC2A3, MGAT3, RAB15, MPPED1, ANKRD27, MYADM, CBX8, ARK2C, KCNH4, TMOD2, TUBB3, IRF2BPL, TM2D3, ZMYND19, PRPS2, DEDD2, GLYR1, ENTREP2, ZKSCAN2, CNIH2, CEP170B, SCRT1, SLC39A9, TMEM106C, CALB2, BRCC3, IL34, SIPA1L3, GGNBP2, CDK20, GPR179, SLC29A2, PORCN, AKAP11, GABRG3, PRMT8, YARS2, PIM2, UBE2D1, SLC35G6, ERCC2, IER2, STN1, NPTXR, WIZ, ARMH4, FXR2, MYO15A, COPB1, PCBP3, ALPK3, ELOVL3, AVPI1, LRFN5, SEZ6L2, TTC12, PRMT7, KIFC2, SLC5A3, VPS35, CCDC92, SMIM10L2B, ESRP2, IGHMBP2, RAPGEFL1, NEURL4, NDFIP2, GPR83, PANX2, RHOF, ADRA2A, GABPB1, TMEM184B, TMEM145
Column: elife-70779-fig8-data2.xlsx-Raw_enrichment_results-Unnamed_276
Caption: of the adjusted p-value of each term. See also Figure 8—source data 1 and **Figure 8—source data 2**  Enrichment results of the genes in the consensus module (colored ‘turquoise’)

Genes (352): DEPDC5, SLC45A4, RITA1, RRM1, ZNF106, G6PD, CRB3, PIM2, LPIN2, PPRC1, RASSF7, CHRM1, SLC7A6, MTDH, CFAP410, PIWIL4, MEI1, ERCC6L2, FOXH1, KLHL35, LEO1, RBP4, ASPHD2, CALB2, POLR1G, CD82, TIAM1, CSNK1D, ARHGDIA, MEIS3, ZFP28, LMO1, ALOXE3, LRP12, SLC9A7, KRABD5, PSPN, AP2B1, TRAPPC2, CLPTM1, CHAC1, IARS1, MRM1, AMDHD1, TDRD12, TINCR, CACNA1A, FBXW5, NUDT4, GSPT2, CDIP1, PANK2, LGMN, ZFP3, SNAP29, ZNF843, RBFOX1, PRMT8, TMX4, CAMKK2, CBX4, NMRK1, ZNF222, PDPK1, NPHS1, RTN4R, DOP1B, CCDC88C, DUS1L, GID4, PDZD4, CACNA1B, SEMA6B, MED6, FZD3, ALKBH5, ZNF526, ORC6, PISD, PABIR2, QPCTL, CALM1, INSC, SLK, MAP1S, PYGB, ZNG1F, GLA, RUNDC1, TBC1D3L, FKBP11, SLC35E4, SYT1, HS3ST2, PPP2R1A, SCN4A, RNMT, AREL1, HES7, MGAT3, NTRK3, GRIK4, USP31, MBOAT7, PCCA, PDXDC1, BTBD1, JPT1, GSS, RABGGTA, DUSP5, FZR1, KSR2, SPNS2, CORO6, EDC4, TERF2, DUT, RAB3D, TMEM250, PLEKHD1, ATRN, DNAL4, VSIG10L, SMIM10L2A, SENP3, ALKBH8, KLHDC2, TEDC1, PORCN, PBX3, SLIT1, KCTD13, WIPF2, ZNF711, HSPA5, DTWD1, POLR2A, AP3D1, FIBCD1, PRKCG, ASIC1, ZDHHC22, GRM5, DIPK1B, SERP2, CORO2A, ARSG, FAM86B2, ARHGEF9, DAPK1, ZC3H7A, TOP6BL, UNC45A, RPS6KA3, NBEA, ZNF821, WFDC1, NONO, PLA2G15, BOLA2, KLHL33, BRAP, MBD2, ELK3, ARHGDIG, ZW10, EIF1AX, HAS3, SKA3, ARHGAP20, DESI1, MARK4, DOC2B, RTF1, MEGF8, SPTBN2, GOLGA8H, DPYSL4, PKP2, TMEM97, ZC3H12B, RASGEF1A, DRD2, SMPD3, KCNC1, GALK2, KCNH6, WDR44, BEAN1, INSM2, PPP3CB, XIAP, ENTREP2, SYS1, BCL7A, TCF20, ATP6V0A1, ZMYND19, ZSCAN2, RAB40B, ST8SIA5, CSTPP1, BSPRY, INTS5, SPRING1, EBP, PRPSAP1, TFAM, SUDS3, GNA11, GLOD4, ZFYVE27, ZFP90, SHANK3, TAFA5, PARP11, RAB40C, NANS, PPP1R3F, ENDOV, DNAJA4, LRFN1, RRN3, EFNB3, B4GAT1, PKNOX1, LMO7, KATNB1, EPN1, CIPC, KBTBD7, PTPRA, STRN3, GRK5, SPPL3, FOXJ2, ALKBH1, USP47, MGRN1, SPOCK2, LYSMD4, CAPRIN1, PITPNM3, SYNDIG1L, PABIR1, QTGAL, FBXO27, MDGA2, ATL1, MPHOSPH8, PTPRO, SCN8A, SLC66A2, BEX5, EPS15L1, TRIB3, WARS1, CBX6, FBXO34, CHRM4, SNCG, SPIN1, HS3ST4, OSBP2, COL13A1, CORO1C, RTBDN, MARS1, TPCN2, RFPL2, NPAS4, GMPR2, NUDT14, PSD, KCNH4, PCSK1N, ARHGEF7, SUGT1, SULT4A1, NCR3LG1, CCDC184, CHGB, CALM3, MMP24OS, ITGA3, AHNAK2, ZNF845, CHST15, RAP2A, RIC3, ATXN7L3B, SLC32A1, TBC1D25, KBTBD4, MLLT3, ZNHIT2, TSPYL5, USP25, FLOT2, SLC39A4, SULT2B1, TMOD2, LHX2, MADD, SPRED3, DCLRE1A, SCAF1, SOCS7, MAPK8IP1, PDE1B, EFR3A, RAD23A, UBE2Z, TUBB4B, EIF3L, PCNT, BAIAP2, ZNF582, LCN15, SLITRK1, TRAP1, FANCA, MIEF1, P3H3, FTSJ1, THAP10, NPAS1, NRG4, DACT1, BCL11B, CDS2, GRIN2D, DACH1, ADRA2A, SPATC1L, NUTM2E, IGLON5, CDKN1B, SLC8A2, ENOX1, SIM2, GPHN, PSMD12, ARCN1, SLC26A11, PGAM5, OTUD5, CALCA, RANGAP1, PLCB1, MN1
Column: elife-70779-fig8-data2.xlsx-Raw_enrichment_results-Unnamed_277
Caption: of the adjusted p-value of each term. See also Figure 8—source data 1 and **Figure 8—source data 2**  Enrichment results of the genes in the consensus module (colored ‘turquoise’)

Paper: PMC9005191 (part 31 of 167)
